Paper: PMC12962753
Gene lists read by software from the paper's tables and supplementary files (Rummagene). Names were converted to human gene symbols, whatever the organism studied; row order is not kept.

Column: v1.xml-Table_1-Gene
Genes (5): FLNA, ALG13, CBL, MTOR, KCNB1
